Paper: PMC5342546
Source: Rummagene, which extracts columns of genes from supplementary tables. Genes are given as human symbols even where the study used another organism, and not in the table's order.

Column: oncotarget-07-70194-s002.xls-Sheet1-Unnamed_0
Genes (225): ACVR2B AEBP2 AJAP1 AKIRIN2 AMIGO1 AMOTL1 ANKRD52 API5 ARHGEF3 ASXL1 ATAD2B ATF7 ATP11A ATP2B2 BACH2 BASP1 BIRC6 BMF BNC2 BORCS6 BTBD9 C11orf16 CABP7 CACNG7 CARMIL1 CAST CBL CCDC178 CCDC6 CCDC93 CCM2L CELF6 CHFR CLDN22 CNOT6L CRKL DCC DEPDC5 DGKI DHCR24 DHDDS DIO3 DKK1 DNAJA4 DNAJC14 EFR3A EHD1 EIF2B3 ELOC EN1 ENC1 ERG ESS2 FAM222B FAP FAXC FBXL20 FBXL3 FBXO21 FBXO28 FBXO33 FGFR3 FLRT1 FOXP2 FOXP4 FSCN3 FYCO1 GANAB GAS1 GATC GCSAM GNAL GNAT1 GNG12 GNL1 GPD1L GRSF1 H1-0 HAPLN4 HIF1AN HMX2 HNRNPUL2 HS2ST1 IFNLR1 IGF2BP2 IGLON5 IGSF3 INPP5B IREB2 IRX5 KCNAB1 KCNC4 KCTD1 KHDRBS2 KIAA0930 KPNA1 KRT75 LASP1 LDLRAD4 LGALS8 LMX1B LRRC4 LRRC8C LRRC8E LRRTM3 MAF1 MAN1A2 MAPK10 MAVS MBD2 MBD6 MBNL1 MN1 MPRIP MSL1 MTDH MTTP MYO10 NAA38 NDST1 NDUFA6 NEUROG2 NEXMIF NF1 NLK NOL4L NOVA1 NPTN NPTX1 NRG1 NSG2 NUFIP2 NUP153 OTULIN PACSIN1 PCDH8 PDE4D PDE5A PDE7B PHRF1 PIAS4 PLPP1 PLXNA2 PNPLA2 PPEF2 PPP1R8 PRRC2B PTGFR PTPA PURA PURB RAB14 RAB4B RAB5B RALBP1 RAP2B RAP2C RAPGEF2 RB1CC1 RIC3 RNF208 RTKN2 RTL3 RUNX1T1 SAP30L SBF2 SFRP2 SGK1 SHANK3 SLC30A8 SLC6A6 SMAD2 SMAD3 SMAP2 SMG5 SNAI1 SNRK SNTB2 SOX12 SOX9 SPOCK2 SPRY3 SPTBN1 SRSF1 ST8SIA2 STAG1 STRN3 SUB1 SUPT16H SUSD6 SYT2 TAOK1 TASOR TBX19 TEK TLK2 TMCC3 TMEM150A TNRC18 TNRC6C TOE1 TOP1 TTC39A TTC39C UBE2E1 UBE2G1 UBE2L3 UBE2R2 UBL3 VANGL1 VLDLR WDR7 XYLT1 YY1 ZBTB14 ZC3H11A ZDHHC9 ZMIZ1 ZNF275 ZNF345 ZNF430 ZNF704 ZNF770 ZNRF3 ZSWIM5
